Paper: PMC11440251
Source: Rummagene, which extracts columns of genes from supplementary tables. Genes are given as human symbols even where the study used another organism, and not in the table's order.

Column: mmc2.xlsx-Predicted_RB1-E3_ligases-Gene_Symbol_E3
Genes (66): ARIH1, BRWD1, BTRC, CCNB1IP1, DTL, FANCL, FBH1, FBXL12, FBXL2, FBXL3, FBXL5, FBXL8, FBXO11, FBXO15, FBXO17, FBXO3, FBXO44, FBXO45, FBXO6, FBXO7, FBXO9, FBXW11, FBXW4, FBXW5, FBXW7, FBXW8, GNB1, IRF2BP1, ITCH, LITAF, MAP3K1, MARCHF7, MID2, NEDD4L, PAFAH1B1, PLAA, PRC1, PRKN, RABGEF1, RAD18, RAG1, RBBP6, RBSN, RBX1, RCHY1, RFFL, SALL1, SHPRH, SMURF2, SYTL4, TRAIP, TRIM21, TRIM22, TRIM25, TRIM32, TRIM33, TRIM37, TRIM39, TRIM63, TRPC4AP, UBE3C, WDR12, XIAP, ZBTB11, ZMIZ1, ZMYND8

Column: mmc2.xlsx-Predicted_RB1-deubiquitinases-Gene_Symbol_DUB
Genes (31): CYLD, USP1, USP10, USP11, USP13, USP14, USP16, USP17L30, USP18, USP19, USP2, USP20, USP22, USP25, USP27X, USP28, USP3, USP32, USP33, USP36, USP37, USP40, USP45, USP47, USP49, USP5, USP51, USP53, USP8, USP9X, USP9Y
